Paper: PMC13574018
Source: Rummagene, which extracts columns of genes from supplementary tables. Genes are given as human symbols even where the study used another organism, and not in the table's order.

Column: HEM3-10-e70475-s002.xlsx-S3-Supplementary_Table_3_The_400_most_variable_expressed_genes_used_for_unsupervised_identification_of_T-ALL_subtypes
Genes (399): AADAT, ABHD12B, ABTB2, ACY3, ADAMTS1, ADAMTS10, ADAMTS17, ADAMTS19, ADAMTS2, ADAMTS7, ADARB2, ADCYAP1, ADM2, ADPRH, AGPAT2, AIF1L, AKAP12, ALDH3B2, AMH, AMIGO2, ANKRD1, AREG, ARHGAP29, ARHGAP32, ARHGAP39, ARHGEF17, ARHGEF26, ASXL3, ATP6V0A4, ATRNL1, AZU1, B4GALNT4, B4GALT2, BCHE, BEND4, BEST3, BEX1, BEX2, BLK, BMPR1B, BPI, CACNA1H, CACNA1I, CALN1, CAMP, CCDC152, CCDC74A, CCNI2, CCR8, CD1A, CD1B, CD34, CDC42BPA, CDH2, CDH24, CDHR1, CDK5R1, CDKN2A, CELSR2, CELSR3, CFH, CFTR, CLCA1, CLDN5, CLECL1, CNIH2, CNN3, COL23A1, COL4A5, COL5A1, COL6A1, COL6A2, COL9A3, CPLX1, CPXM1, CR2, CRISP3, CSF1, CSMD1, CTSF, CTSZ, DAB2IP, DCHS1, DEPTOR, DLEU7, DMBT1, DNAJC6, DPP4, DSCAML1, DSG2, DTX1, DUSP5, DUSP8, EEF1A2, EFEMP1, EGFL7, ELANE, ELAPOR2, ELAVL4, ELFN2, ENPEP, EPAS1, EPX, ERBB4, EVPL, FAM124B, FAM171A1, FAT3, FBLIM1, FBLN2, FBXL14, FBXL7, FHL3, FOXB1, FOXL1, FRMD6, FSTL1, FXYD2, GABRB3, GADD45G, GAN, GAS2L1, GATA2, GCSAML, GFRA1, GFRA4, GJA1, GJC1, GJC2, GLI3, GLP1R, GPC1, GPR153, GPR17, GPR173, GPSM1, GRB10, GSTM1, GTSF1, HAS3, HBA1, HBA2, HBB, HBM, HES4, HID1, HLX, HOXA10, HOXA3, HOXA9, HOXB2, HOXB3, HPGD, HPGDS, HS3ST4, HSF4, ID1, IDUA, IGFBP5, IL1B, IL4, INA, IQSEC3, IRS1, IRX1, IRX3, IRX5, ISL2, JPH1, KANK4, KAZN, KCNK1, KCNK17, KCNK5, KCNQ3, KCNT2, KCTD15, KHDRBS3, KIT, KLF4, KLF5, KLF9, KLHL13, KRT1, KRT72, KRT73, KSR2, L1TD1, LAMP3, LATS2, LCN2, LONRF2, LRFN2, LRP4, LRP6, LSAMP, LTF, LTK, LY6H, LZTS3, MALRD1, MDFI, MDGA1, MEIS1, MME, MMP11, MMP15, MMP8, MMP9, MOCS1, MPO, MSRB3, MUC4, MYCN, MYO18B, MYO3A, MYT1L, NAP1L2, NAP1L3, NDN, NETO1, NEU4, NFIL3, NIPAL2, NKAIN4, NLGN4X, NLRP6, NNAT, NOTCH3, NPAS2, NPDC1, NPR3, NPTX2, NR4A3, NRN1, NT5E, NTN1, NTRK3, NTSR1, NUDT10, NUDT11, OAF, OBSL1, OGDHL, OR3A2, OSM, OSR2, OTX1, PABPC4L, PALM, PAWR, PCDH10, PCDHB13, PCDHB2, PCDHB8, PCDHGB2, PDGFRB, PHACTR3, PHF21B, PHKA1, PI16, PLAU, PLCL1, PLEKHG1, PLEKHG4B, PLK2, PLS3, PMEPA1, PNMA2, PODN, PODXL2, POU4F1, PPFIA3, PPM1E, PRDM16, PREX2, PROM1, PROSER2, PRSS21, PRSS57, PRTG, PRTN3, PTGER3, PTPN13, PTPN14, PTPRG, PTPRK, PTPRM, PXDN, RAB27B, RAG1, RAG2, RAP1GAP, RAPGEF5, RARG, RASEF, RASSF8, REG4, RGPD2, RIMS2, RIPK4, ROBO1, RORB, RUSC2, SCAMP5, SCG2, SCGB3A1, SCN7A, SCN9A, SCUBE1, SDK2, SDR42E1, SERPINB2, SERPING1, SERTAD4, SH3PXD2B, SHANK1, SHANK3, SHD, SIK1, SIRPA, SKIDA1, SKOR1, SLAIN1, SLC32A1, SLC45A3, SLC4A1, SLC7A3, SLIT1, SMAD6, SMARCA1, SMIM3, SNAI1, SNX33, SOCS2, SOCS3, SORBS2, SORBS3, SOX11, SPAG6, SPATA20, SPINK2, SSH3, ST18, ST6GALNAC1, ST8SIA2, STOX2, STRA6, SYN1, TAL1, TBC1D16, TBKBP1, TCEAL5, TDRD9, TFEC, THBD, THBS1, TIMP3, TLX1, TLX2, TLX3, TMEM26, TMEM98, TMSB15A, TNFRSF18, TNS3, TNXB, TP73, TPO, TRIB1, TRIM71, TSPAN6, TSPYL5, TUBB4A, TUSC3, UST, UTP14C, WNK2, WT1, XG, XK, XKR8, ZBTB16, ZDBF2, ZFPM1, ZFPM2, ZNF185, ZNF215, ZNF385D, ZNF423, ZNF462, ZNF469, ZNF503, ZNF513, ZNF521, ZNF628, ZNF667, ZNF704, ZSCAN9

Column: HEM3-10-e70475-s002.xlsx-S4-Supplementary_Table_S4_Fisher_s_exact_test_for_enrichment_of_subtypes_defined_in_the_original_studies
Genes (10): C12orf57, C2, C3, C4A, C5, C6, C7, C9, PLAC8, SUPT20H

Column: HEM3-10-e70475-s002.xlsx-S11-Unnamed_1
Genes (1681): AADAT, ABCA2, ABCB4, ABCB5, ABCC2, ABCC5, ABCC8, ABCG4, ABHD1, ABHD12B, ABHD17C, ABI3, ABTB2, ABTB3, ACAA2, ACE, ACKR2, ACKR3, ACOT4, ACOT9, ACOX2, ACSM1, ACTG2, ACTN2, ACTR8, ACTRT1, ACY3, ADA, ADAM12, ADAMDEC1, ADAMTS1, ADAMTS14, ADAMTS15, ADAMTS17, ADAMTS19, ADAMTSL1, ADCY4, ADCY9, ADCYAP1, ADD3, ADHFE1, ADPRH, ADRB1, AFAP1L1, AGMAT, AGPAT4, AGTPBP1, AHDC1, AHNAK2, AHR, AHRR, AIF1L, AIRE, AK8, AKAP12, AKAP6, AKNAD1, AKR1E2, AKTIP, ALDH1B1, ALDH3B2, ALKBH2, ALPK1, ALPK3, ALPP, ALS2, AMN, AMOTL2, ANG, ANKH, ANKRD1, ANKRD22, ANKRD33B, ANKRD6, ANKRD62, ANKRD7, ANKS6, ANO2, ANO4, ANXA2R, ANXA5, AP3B2, AP3S1, APBA2, APBB2, APCDD1, APOD, APP, AR, ARHGAP1, ARHGAP10, ARHGAP22, ARHGAP24, ARHGAP29, ARHGAP31, ARHGAP32, ARHGAP5, ARHGEF15, ARHGEF17, ARHGEF25, ARHGEF26, ARHGEF6, ARMC12, ARMCX5, ARNT2, ARPP21, ARSJ, ARX, ASAP2, ASAP3, ASIC4, ASPH, ASPNAT, ASTN1, ASXL3, ATF5, ATG9B, ATN1, ATP11B, ATP6V0A4, ATP7B, ATRNL1, ATXN1, AVPR1B, AXIN2, AZU1, B3GAT1, B4GALT2, BACE1, BACE2, BACH2, BAIAP2L1, BAIAP3, BAMBI, BCAT1, BCHE, BCL11A, BCL2, BCL2L11, BCL2L14, BCL2L2, BEND6, BEND7, BEST3, BGN, BHLHE22, BICD2, BIK, BIN1, BIRC3, BIVM, BLK, BLOC1S6, BMI1, BMP1, BMP2, BMP4, BOC, BRINP2, BRSK1, BTG3, BTNL9, C10orf90, C12orf42, C12orf56, C16orf78, C16orf96, C17orf75, C18orf32, C1QL3, C1QTNF1, C1orf141, C1orf21, C2CD4B, C3orf52, C8orf58, C8orf88, CA5B, CA6, CABLES1, CACNA1D, CACNA1I, CACNA2D3, CACNG4, CADM1, CALHM2, CAMK1D, CAPN6, CAPN8, CAPNS2, CASP3, CAST, CBLN2, CBX2, CBX8, CCBE1, CCDC102B, CCDC110, CCDC141, CCDC149, CCDC170, CCDC177, CCDC33, CCDC40, CCDC42, CCDC6, CCDC69, CCDC74B, CCDC85A, CCL1, CCNA1, CCNB3, CCNI2, CCNJL, CCR10, CCR4, CCSER2, CD1B, CD200, CD200R1, CD200R1L, CD38, CD5, CD72, CD84, CDC42BPA, CDH17, CDH20, CDH3, CDH4, CDHR1, CDHR2, CDK15, CDK20, CDK2AP1, CDK8, CDKN1C, CDKN2A, CDKN2C, CDR2, CDR2L, CDRT4, CDSN, CDYL2, CEACAM6, CEBPE, CECR2, CEL, CELA1, CELSR3, CEP112, CEP70, CERCAM, CERS4, CERS6, CES1, CFAP20DC, CFH, CFTR, CGNL1, CHAT, CHD5, CHD7, CHDH, CHI3L2, CHIC1, CHN1, CHRM3, CHST1, CHST12, CHST13, CIMAP1C, CISD1, CLCA1, CLCN3, CLCN5, CLDN1, CLDN5, CLDN6, CLEC12B, CLEC14A, CLEC2B, CLEC2L, CLEC4A, CLEC4G, CLEC4M, CLEC9A, CLECL1, CLHC1, CLIP3, CLMN, CLNK, CLTCL1, CMA1, CMTM4, CMTM8, CNFN, CNKSR2, CNN3, CNOT6, CNPY3, CNST, CNTLN, CNTNAP5, COBL, COCH, COL14A1, COL1A1, COL21A1, COL23A1, COL25A1, COL5A2, COL6A2, COMMD6, CORIN, CPA2, CPA3, CPA5, CPA6, CPAMD8, CPB2, CPEB1, CPT1A, CPXM1, CPZ, CREB3L1, CREB3L2, CREB3L3, CRIP2, CRLF2, CRLF3, CRYBA4, CSMD3, CSN1S1, CSNK1G1, CSNK1G3, CSNK2A3, CSRP2, CST5, CTBP2, CTHRC1, CTSF, CTTN, CTTNBP2, CUL1, CUX2, CXCL10, CYB561, CYP2C8, CYP2E1, CYP2J2, CYP2R1, CYP4B1, CYP4F2, CYTH3, CYTIP, DAAM1, DAB2IP, DAND5, DAPL1, DBN1, DBNL, DCBLD1, DCBLD2, DCHS1, DCHS2, DCLK2, DCLK3, DDAH1, DDIT4L, DDN, DDR1, DENND2D, DENND5A, DFFB, DGKE, DHRS1, DHRS7, DIRAS1, DLG5, DLK1, DLX4, DMD, DMKN, DNAAF6, DNAAF9, DNAH14, DNAH17, DNAH5, DNAJC1, DNAJC12, DNAJC15, DNAJC5B, DNAJC6, DNTT, DOCK9, DOK1, DOK2, DOK4, DPP6, DPPA4, DPY19L2, DPYS, DPYSL3, DQX1, DSCAML1, DSEL, DSG1, DSG2, DSTN, DSTYK, DUSP7, DYNC2H1, DYNLT2, DYNLT5, DYTN, DZIP1, EDARADD, EDIL3, EDNRB, EED, EEF1A2, EFHC1, EFHD1, EFNA4, EFNA5, EFR3A, EGFL7, EGLN2, EHD2, EIF5A2, ELANE, ELAVL4, ELFN1, ELMO2, EMILIN1, EML4, EML5, EML6, EMP1, EMX2, ENDOU, ENOSF1, ENOX1, ENPEP, ENPP1, EPB41L5, EPGN, EPHA1, EPHA3, EPHA5, EPHB1, EPHB4, EPSTI1, ERC1, ERLIN1, ESAM, ESR1, ETS1, ETS2, ETV1, ETV4, EVC, EVC2, EVI2A, EVPL, EVX1, EXD2, EXD3, EXOC4, EXOC6B, EXOSC4, F13A1, F2R, F2RL3, F3, FABP5, FAM124B, FAM131B, FAM135B, FAM162A, FAM167A, FAM169A, FAM171A2, FAM178B, FAM180B, FAM184A, FAM25A, FAM43A, FAM47E, FAM86B1, FARP2, FASTKD4, FAT3, FBLIM1, FBLN2, FBXL7, FBXO15, FBXO32, FCRL4, FER, FER1L6, FERMT2, FGD1, FGD6, FGF14, FGF16, FGF2, FGF5, FGF8, FGFR1, FGFR2, FGFRL1, FHIP1A, FHL3, FILIP1, FKBP10, FKBP1B, FKBP5, FLOT1, FMOD, FNBP1, FNBP1L, FNDC3B, FNIP2, FNTB, FOXA3, FOXC1, FOXF1, FOXI1, FOXL1, FOXL2, FOXN4, FRG2B, FRMPD2, FRZB, FSIP1, FSTL4, FUOM, FUT4, FUT6, FUT8, FXYD5, FZD1, FZD3, G6PC1, GABRA3, GABRB2, GABRE, GABRR2, GALNT14, GALNT2, GALNT6, GAP43, GAS2L1, GAS6, GATA3, GATA5, GATM, GCAT, GCFC2, GDF6, GDPD5, GEM, GFRA1, GGH, GIMAP1, GINM1, GIPC3, GIPR, GJA1, GJA3, GLI2, GLI3, GLRB, GLT1D1, GLYATL1, GLYATL2, GMCL1, GNAI1, GNAO1, GNAZ, GNB4, GNG4, GPC3, GPC4, GPR107, GPR146, GPR157, GPR17, GPR19, GPR63, GPR85, GRAMD1B, GRB10, GRB14, GRID1, GRIN2B, GRIP1, GRM4, GRM8, GRSF1, GSG1L, GSTA4, GSX1, GTF2A2, GUSB, GXYLT2, GYG2, GYPC, GZMM, HAPLN3, HAS3, HBA1, HBG1, HBG2, HCAR1, HCAR2, HCRT, HDX, HEPACAM, HERC2, HES1, HES4, HES7, HEXA, HGF, HIVEP2, HMGA2, HNRNPLL, HOMER1, HOPX, HORMAD1, HOXA1, HOXA10, HOXA3, HOXA9, HOXB3, HOXB7, HOXB9, HOXC10, HOXC12, HOXD10, HOXD12, HOXD13, HOXD8, HPGD, HPGDS, HS2ST1, HS6ST2, HS6ST3, HSBP1L1, HSD11B1, HTR2A, HTR4, HTRA1, HYDIN, HYLS1, IBSP, ICA1, ICOS, ID4, IER2, IFITM3, IFNB1, IFT172, IGF2BP1, IGF2BP2, IGF2R, IGFBP6, IGSF1, IGSF10, IGSF9B, IKBIP, IL12A, IL12RB2, IL15RA, IL17RA, IL1B, IL1RAP, IL1RAPL1, IL2RA, IL32, IL4, IL40, INHA, INPP4B, INSC, INSL3, INSM2, INTS1, IQCB1, IQSEC3, IRAK3, IRF5, IRS1, IRX1, IRX4, IRX6, ISLR2, ISYNA1, ITGA2, ITGA8, ITGA9, ITM2A, JPH1, JUN, KANK3, KANK4, KANSL1L, KATNAL1, KATNAL2, KAZALD1, KBTBD11, KBTBD13, KCNAB2, KCNF1, KCNJ12, KCNJ5, KCNK10, KCNK5, KCNS3, KCNT2, KHDC1, KIAA1217, KIAA1549L, KIAA1671, KIF13B, KIF14, KIF19, KIF26B, KIF3A, KIR2DL4, KIRREL2, KIT, KL, KLF15, KLF7, KLHDC4, KLHDC8B, KLHL13, KLHL31, KLHL33, KLHL4, KLHL5, KLRF2, KRABD1, KREMEN1, KRT1, KRT18, KRT23, KRT5, KRT72, KRT73, KRT9, KSR2, L1TD1, L3MBTL3, LAMA2, LAMA5, LAMB1, LAMC1, LAPTM4B, LARP6, LBX2, LCN10, LCN6, LCP2, LDB2, LDHAL6B, LDHC, LDLRAD4, LEF1, LGALS9, LGI2, LHX6, LIMS1, LIN28B, LINGO2, LIPC, LIPF, LMTK3, LONRF2, LOXL1, LOXL3, LPAR3, LPAR5, LPCAT2, LPGAT1, LPIN1, LPL, LRCH1, LRCH2, LRFN2, LRGUK, LRIG1, LRP2BP, LRP6, LRRC1, LRRC14B, LRRC2, LRRC49, LRRK1, LSM10, LSM14B, LTBP4, LY6H, LYPD2, LYRM9, LYST, LZTFL1, LZTS2, M1AP, MAB21L1, MACROD2, MAF, MAFB, MAGEE1, MAGEL2, MAGI1, MALRD1, MAN1A1, MAP2, MAP3K6, MAP3K7CL, MAP3K9, MAP6D1, MAP7, MAP9, MAPK10, MAPK8IP2, MAST2, MATCAP2, MB, MBIP, MBLAC1, MBNL2, MBOAT2, MCAT, MCHR2, MCIDAS, MCOLN3, MCPH1, MCTP2, MDFI, MDGA2, MDK, MECOM, MED10, MED12, MED12L, MEF2C, MEGF10, MEIS1, MEIS2, METTL16, MFAP3, MFHAS1, MFSD11, MFSD2B, MGLL, MGRN1, MID1, MIF4GD, MISP, MKNK1, MKRN3, MLF1, MLLT10, MMAA, MMP16, MMP17, MOCS1, MORC4, MOV10, MPP7, MRC2, MRGPRF, MRPL17, MRPS24, MSR1, MSRB3, MSX1, MSX2, MT1F, MT1X, MTA3, MTCL3, MTCP1, MTHFD2L, MTMR2, MUC16, MUC3A, MUC4, MX2, MYADM, MYBL1, MYCN, MYLK2, MYO10, MYO16, MYO18B, MYO1B, MYO5B, MYO6, MYO7A, MYOZ1, N4BP2, NANS, NAV2, NBPF3, NCAM2, NCOA7, NCR3, NDFIP2, NEBL, NEDD4, NEDD9, NEGR1, NEIL1, NEIL2, NEK1, NEK10, NEK6, NENF, NETO2, NEUROG2, NFASC, NFIA, NFIX, NGFR, NHSL3, NICOL1, NIN, NINJ2, NIPA1, NIPAL4, NIPSNAP3B, NKAPL, NKD2, NLK, NLRP11, NME8, NMT2, NOG, NOS3, NOTCH3, NPAP1, NPAS1, NPAS2, NPDC1, NPIPB4, NPNT, NPPC, NPTN, NPTX1, NPTX2, NPW, NR0B1, NR0B2, NR3C2, NR5A2, NRAS, NRN1, NRP1, NSG1, NSMF, NSUN7, NT5C3B, NT5DC2, NT5E, NTF3, NTN1, NTN5, NTNG1, NTNG2, NTRK3, NTSR1, NUAK1, NUDCD2, NUDT10, NUDT11, NUP62CL, NWD1, OBSCN, ODAD3, ODF2L, OGDHL, OLFML2B, ONECUT1, ONECUT3, OPHN1, OPN3, OPTN, OR10H2, OR10K2, OR10T2, OR1L8, OR1N1, OR2C1, OR2L13, OR2T3, OR2T8, OR4N2, OR52B2, OR52L1, OR52N4, OR6A2, OR6C6, OR6K3, OTUD7A, OTX1, OVCH1, OXA1L, OXCT1, OXCT2, OXR1, P2RY1, PABPC4L, PACSIN3, PAIP2B, PALM, PAM16, PANX2, PAQR7, PARD3, PARD3B, PARP3, PARP8, PBX1, PCBP3, PCDH10, PCDH17, PCDH19, PCDH7, PCDHB13, PCDHGB1, PCDHGB4, PCDHGC3, PCK2, PDCD6, PDE10A, PDE3B, PDE5A, PDE9A, PDGFC, PDGFD, PDGFRB, PDLIM4, PDSS1, PDXK, PDZK1, PDZRN3, PEA15, PEBP1, PEG3, PELI2, PER3, PEX11A, PGBD5, PGC, PGF, PGM2L1, PGRMC1, PHACTR2, PHACTR3, PHGDH, PHKA1, PHLDA1, PIEZO2, PIGZ, PISD, PITX1, PITX2, PIWIL3, PIWIL4, PKD2L1, PKHD1, PKIG, PKP1, PKP2, PKP4, PLA2G1B, PLA2G2D, PLA2G3, PLA2G5, PLAG1, PLCH1, PLCH2, PLEKHA1, PLEKHA4, PLEKHA5, PLEKHA7, PLEKHB1, PLEKHG1, PLEKHG4B, PLEKHG5, PLEKHH1, PLSCR4, PLVAP, PLXNA1, PNLDC1, PNMT, POLR2M, POMC, POTEG, POU2AF1, PPARG, PPFIA3, PPM1L, PPP1R14C, PPP1R9A, PPP2R1B, PPP2R2C, PPP2R5E, PRDM16, PRDM2, PRDM8, PRDX1, PREX2, PRG4, PRKAA2, PRKACB, PRKAR2B, PRKCA, PRKCG, PRKCH, PRKCQ, PRKG1, PRL, PRMT2IP, PROB1, PROCR, PROM1, PROSER2, PROZ, PRPF38A, PRR15, PRR16, PRR23D1, PRSS16, PRSS35, PRTG, PSD, PSD2, PSIP1, PSTPIP2, PTGDR, PTGER2, PTGER4, PTH1R, PTH2R, PTHLH, PTK2B, PTPDC1, PTPN7, PTPRD, PTPRF, PTPRG, PTPRM, PTRH1, PTX4, PYCR1, PYGO1, QKI, QSOX2, RAB17, RAB27B, RAB32, RAB38, RAB3C, RAB40B, RAB4A, RAB6C, RAET1E, RAG2, RAI2, RALGAPA1, RALGDS, RAP1GAP, RAPGEF4, RAPGEF5, RARRES2, RASAL1, RASD1, RASGEF1C, RASGRF1, RASIP1, RBBP4, RBMS1, RBMX2, RBP1, RCN3, RDH10, RDX, REC8, REEP1, REEP3, REEP6, REPIN1, RERE, RET, RETN, RFPL4A, RFTN2, RFX8, RGMA, RGMB, RGP1, RGS12, RGS9, RHBDD3, RHBG, RHOBTB1, RHOC, RIGI, RILPL1, RIMKLB, RIMS2, RIMS3, RIPPLY3, RND1, RND3, RNF130, RNF144B, RNF152, RNF157, RNF17, RNF175, RNF2, RNF208, ROBO1, ROBO2, ROCK2, ROR1, RORA, RPL22L1, RPL39L, RPL3L, RPP30, RPRM, RRAS2, RTN2, RUFY2, RUNX1, RUNX1T1, RUNX2, RXFP1, RYK, RYR3, S100A10, S1PR3, SALL3, SALL4, SAMD12, SASH3, SATB2, SBF2, SCAI, SCARA5, SCG2, SCGB2B2, SCGB3A1, SCN7A, SCRN1, SCUBE1, SCYL3, SDCBP2, SDK2, SDR42E1, SDSL, SEC14L2, SEC14L6, SEL1L3, SEMA3F, SEMA4A, SEMA5A, SEMA6C, SENP6, SERGEF, SERINC2, SERINC5, SERPINB6, SERPINB8, SERPING1, SERPINH1, SERTAD4, SESN3, SETBP1, SETD7, SETMAR, SFMBT2, SFTPA1, SGCD, SGPP1, SH3BP4, SH3GL3, SH3KBP1, SH3PXD2B, SH3RF1, SHANK2, SHC3, SHD, SHISA7, SHOX2, SHQ1, SHROOM1, SHROOM2, SHROOM3, SIAH2, SIGLEC6, SIMC1, SIPA1L2, SKAP1, SKIDA1, SKOR1, SLC10A5, SLC12A4, SLC12A5, SLC16A2, SLC1A4, SLC1A7, SLC22A10, SLC22A5, SLC25A24, SLC25A33, SLC25A37, SLC26A4, SLC27A6, SLC2A12, SLC2A13, SLC2A7, SLC2A8, SLC30A4, SLC31A1, SLC35E4, SLC35G1, SLC38A1, SLC38A11, SLC43A2, SLC44A1, SLC4A3, SLC4A4, SLC4A7, SLC4A8, SLC6A15, SLC6A18, SLC6A20, SLC6A3, SLC6A4, SLC6A9, SLC7A3, SLC8A3, SLC9A7, SLCO6A1, SLFN5, SLIT1, SLITRK5, SLITRK6, SMAD1, SMAD5, SMAD7, SMARCA1, SMPD1, SMPD3, SMPDL3B, SMURF2, SNAI2, SNCB, SNED1, SNX10, SNX8, SOAT2, SOHLH2, SORBS2, SORCS1, SORCS2, SORL1, SORT1, SOSTDC1, SOWAHA, SOX13, SOX5, SP8, SPAG6, SPATA12, SPATA17, SPATS2, SPEF2, SPEG, SPIN1, SPINT2, SPIRE1, SPRED1, SPRY2, SPRYD7, SPSB4, SRA1, SRGAP3, SRSF12, SSTR1, ST3GAL1, ST3GAL4, ST3GAL6, ST6GALNAC1, ST6GALNAC3, ST6GALNAC5, ST8SIA1, ST8SIA2, STAG2, STAP2, STARD4, STARD9, STATH, STEAP1B, STK3, STK32B, STK32C, STK33, STK38L, STMN3, STON2, STRA6, STT3B, STX2, STXBP1, STXBP5, SUCNR1, SULT1E1, SUPT3H, SUSD3, SV2A, SVOPL, SYCE1L, SYCE3, SYCP2L, SYDE1, SYNGAP1, SYT13, SYT14, SYT9, TAF2, TAF7, TAL2, TANC2, TARM1, TAS2R41, TASP1, TAX1BP1, TBC1D16, TBC1D24, TBC1D4, TBCD, TBL1X, TBR1, TBX2, TBX4, TCEA3, TCEAL1, TCEAL2, TCF4, TDRD15, TEAD4, TEC, TENM3, TFAP2A, TFF1, TFF3, TGFA, THEM4, THEM6, THSD1, TIAM1, TIE1, TIFAB, TIMM8B, TJP3, TLE2, TLE4, TLE6, TLX1, TLX2, TLX3, TM7SF2, TMED3, TMEM106B, TMEM132A, TMEM132B, TMEM132E, TMEM151B, TMEM156, TMEM178B, TMEM184B, TMEM185B, TMEM200A, TMEM235, TMEM25, TMEM256, TMEM26, TMEM38B, TMEM50B, TMEM52B, TMEM53, TMEM62, TMEM63C, TMEM65, TMEM71, TMEM72, TMEM86A, TMIE, TMSB15A, TMTC2, TNFRSF17, TNFRSF19, TNFRSF4, TNFSF4, TNFSF8, TNNT3, TNPO1, TNR, TOMM5, TOR4A, TP53, TP53AIP1, TP53RK, TP63, TP73, TPBG, TPD52, TPM4, TPO, TPRG1, TPSD1, TRAF5, TRAPPC12, TREX2, TRHDE, TRIB2, TRIM16, TRIM32, TRIM36, TRIM44, TRIM8, TRIML2, TRIO, TRIP6, TRPA1, TRPC6, TRPM8, TRPS1, TRPV5, TSHZ3, TSPAN12, TSPAN18, TSPAN5, TSPAN7, TSPAN9, TTC14, TTC22, TTC28, TTC39C, TTC9, TTLL10, TTYH1, TUBAL3, TUBB4A, TULP4, TUSC3, TWIST1, TXK, TYW2, UBAC2, UBASH3B, UBE2E2, UBE2E3, UBE4B, UBFD1, UCHL1, UCK2, UGT3A2, UGT8, UMODL1, UNC119, URAD, UROC1, USP1, USP2, USP43, USP45, UTP3, UTS2, VAMP8, VANGL1, VANGL2, VASH2, VIM, VLDLR, VPS13A, VPS26B, VSIG8, VWA1, VWA5A, WASF2, WDFY4, WDR41, WFDC10B, WFDC3, WNK2, WNK4, WNT3, WNT5A, WRAP53, XCR1, XKR7, XPNPEP2, XYLB, YES1, YWHAH, ZBTB47, ZC2HC1A, ZC3H3, ZCCHC14, ZCCHC18, ZDHHC1, ZFP28, ZFPM1, ZFYVE9, ZIC2, ZKSCAN5, ZMIZ1, ZMYND11, ZNF114, ZNF185, ZNF233, ZNF250, ZNF268, ZNF284, ZNF287, ZNF292, ZNF30, ZNF302, ZNF334, ZNF35, ZNF354A, ZNF358, ZNF367, ZNF385C, ZNF391, ZNF395, ZNF462, ZNF469, ZNF474, ZNF486, ZNF503, ZNF518B, ZNF529, ZNF534, ZNF536, ZNF541, ZNF555, ZNF558, ZNF568, ZNF572, ZNF582, ZNF625, ZNF662, ZNF730, ZNF783, ZNF792, ZNF793, ZNF80, ZNF814, ZNF829, ZNF843, ZNF853, ZNF879, ZNRF3, ZRANB2, ZSCAN23, ZXDA, ZYG11B
